Gene lists read by software from the paper's tables and supplementary files (Rummagene). Names were converted to human gene symbols, whatever the organism studied; row order is not kept.

Genes (10): MT-ND3 C2 MT-ATP6 MT-ND4L MT-ATP8 MT-ND2 MT-ND4 MT-ND5 MT-ND1 MT-ND6
Column: pone.0020220.s009.xls-Table_S4-Mitochondrial_gene_target
Caption: targets of miRNA in the reference mtDNA (E-value<0.1) and 80 were significant at E-value<0.05 (**Table S4**)  Potential mitochondrial gene targets of human miRNA predicted bio-informatic algorithm of miRBase target. The corresponding miRNA significantly detected in the mitochondria are indicated in bold and a mark in the column ‘tested miRNA’.(XLS)  Click here for additional data file

Paper: PMC3102686
